Gene lists read by software from the paper's tables and supplementary files (Rummagene). Names were converted to human gene symbols, whatever the organism studied; row order is not kept.

Genes (7): ADGRG1, CTTNBP2NL, ELN, FAM135A, RPL9, SMOC2, ZBTB32
Column: Table5.xlsx-D-Fayoumi_2_DPC

Genes (20): CSPG4, DMTN, EEF1D, EMCN, FOXG1, LRIG2, NFE2L1, PNRC1, PPM1F, RPL13, RPL37A, RPL38, RPLP2, RPS14, RPS15A, RPS16, RPS8, SYNGAP1, VGLL4, ZBTB46
Column: Table5.xlsx-F-Fayoumi_10_DPC

Genes (13): CSPG4, EEF1D, NFE2L1, PNRC1, RPL13, RPL37A, RPLP2, RPS14, RPS15A, RPS16, RPS8, SYNGAP1, VGLL4
Column: Table9.xlsx-B-Unnamed_2

Genes (32): E2F3, E2F6, EGR1, KLF1, KLF10, KLF11, KLF12, KLF14, KLF15, KLF16, KLF2, KLF4, KLF5, KLF6, KLF7, MAZ, PATZ1, PRDM9, SP1, SP2, SP3, SP4, SP5, SP8, SP9, ZBTB14, ZNF148, ZNF263, ZNF281, ZNF530, ZNF610, ZNF740
Column: Table10.xlsx-A-Symbol

Genes (58): ADGRG1, APOA1, ATP13A3, BIN1, BPGM, CA2, CADM3, CDH1, COL12A1, COXFA4, CTSS, CTTNBP2NL, CYP2D6, DBR1, DPT, EIF3A, ELK4, ELN, EMCN, FAM135A, FOXG1, GAPDH, GLO1, IFI27L2, ITPRID2, JCHAIN, LRIG2, LY6E, MCAM, MPZL1, NANS, NPC2, NRP1, ONECUT3, PLOD1, PODXL, PPDPF, PPTC7, PRKCQ, PRPF8, PRSS35, PTK7, RARRES2, RPL15, RPL31, RPL35, RPLP2, RPS14, RPS16, RPS26, SFTPA1, SPPL2A, SSR2, SUMO3, SUN2, TC2N, VGLL4, ZFYVE16
Column: Table10.xlsx-C-Target_Gene_ID

Paper: PMC11405381
